Paper: PMC11121167
Gene lists read by software from the paper's tables and supplementary files (Rummagene). Names were converted to human gene symbols, whatever the organism studied; row order is not kept.

Column: mmc2.xlsx-Index-Index_of_Supplementary_Tables_ST1-15
Genes (10): CD82, CRYBG1, DENND2B, KLF6, MMP11, RECK, SDCBP, ST13, ST14, ST7
